Paper: PMC9273530
Gene lists read by software from the paper's tables and supplementary files (Rummagene). Names were converted to human gene symbols, whatever the organism studied; row order is not kept.

Column: main.pdf-1-Code
Genes (19): FAU, HTR1E, PSMD1, RPS13, RPS15, RPS16, RPS17, RPS18, RPS19, RPS20, RPS21, RPS23, RPS24, RPS25, RPS26, RPS27, RPS28, RPS29, RPS5
